Source: Rummagene, which extracts columns of genes from supplementary tables. Genes are given as human symbols even where the study used another organism, and not in the table's order.

Genes (21): ACTG1, ADD3, ATP6V1G1, DAGLA, DUSP1, FNIP1, FOXO1, HNRNPA0, KHDC4, KLHL15, PMEPA1, PNRC1, RGMA, RPA2, RRAGD, SNAPC1, TOB1, VLDLR, ZC3H12C, ZIC2, ZNF367
Column: 41598_2021_33596_MOESM4_ESM.xlsx-AGO2_peak_coordinates-AGO2_peak_coordinates_within_candidate_3_UTRs_Genomic_loactions_are_based_on_human_genome_assembly_GRCh37_hg19; 41598_2021_33596_MOESM4_ESM.xlsx-Monomer_sequences-Monomer_sequences
Caption: Supplementary File S3

Paper: PMC6192998
